Paper: PMC11919457
Source: Rummagene, which extracts columns of genes from supplementary tables. Genes are given as human symbols even where the study used another organism, and not in the table's order.

Column: mmc1.docx-0-Gene
Genes (8): AKT1, DMP1, DSPP, GAPDH, IL4, IL6, KDR, PECAM1
